Gene lists read by software from the paper's tables and supplementary files (Rummagene). Names were converted to human gene symbols, whatever the organism studied; row order is not kept.

Genes (8): ATP5PF F9 F3 F7 F10 F8 F2 F5
Column: polymers-15-04572.nxml--Film_Name
Caption: (1000 rpm). The respective thicknesses were measured using a profilometer and are listed in **Table 1**  Thickness of CP/rGO films for spin speeds of 500 and 1000F1F2F3F4F5F6F7F8F9F10

Paper: PMC10708564
